Source: Rummagene, which extracts columns of genes from supplementary tables. Genes are given as human symbols even where the study used another organism, and not in the table's order.

Genes (9): CADM1, DRC4, HES1, HOXA1, IL6, SOD2, TCF21, TESC, ZEB1
Column: fcell-09-649605.nxml--Expression
Caption: insights into tumor therapy. The role of cheRNAs in transcription regulation is generalized in **Table 2**  The role of cheRNAs in transcription regulation in cancers or CSCsUpregulatedATFTCF21CADM1IL-6DownregulatedTESCZEB1GAS8p57SOD2JPX/FTX/XISTHES1miR-34aHOXA1

Paper: PMC8079759
